Paper: PMC12847354
Gene lists read by software from the paper's tables and supplementary files (Rummagene). Names were converted to human gene symbols, whatever the organism studied; row order is not kept.

Column: fphar-16-1646530.nxml-TABLE_2-FormulationCode
Genes (6): ATP5PF, F2, F3, F5, F7, F8
